Gene lists read by software from the paper's tables and supplementary files (Rummagene). Names were converted to human gene symbols, whatever the organism studied; row order is not kept.

Genes (15): MSH5 INPP5A B4GALNT2 PPIC TMEM131L RPL37 SNRPC SPNS3 SLC39A8 CDYL2 HIVEP3 AXIN1 GOLPH3L IFT80 GPR160
Column: biomolecules-15-00251.nxml-Table_2-Gene

Paper: PMC11852504
